Paper: PMC9780439
Gene lists read by software from the paper's tables and supplementary files (Rummagene). Names were converted to human gene symbols, whatever the organism studied; row order is not kept.

Column: fonc-12-1058931.nxml--Mutated_gene
Caption: The top ten most strongly associated genes with CHAC2 expression have been described ( **Table 2**)  The top ten mutant genes most closely associated with CHAC2 expression and their features. (FC, Fold change)TP53CDH1HRNRDYNC2H1UTRNBRCA2PAPPA2OTOGLBIRC6ATRX
Genes (10): TP53 ATRX CDH1 DYNC2H1 UTRN PAPPA2 BRCA2 HRNR OTOGL BIRC6
